Gene lists read by software from the paper's tables and supplementary files (Rummagene). Names were converted to human gene symbols, whatever the organism studied; row order is not kept.

Genes (328): ABCA2, ACTB, ADARB2, ADGRB3, ADGRL3, ADGRV1, AGAP1, AGBL4, AHI1, AK5, AKAP6, ALCAM, ANK2, ANK3, ANKS1B, ANO4, APBB1IP, APLP1, APOE, APP, ARAP2, ARHGAP21, ARHGAP24, ARHGAP26, ARPP21, ASIC2, ASTN2, ATP1B1, ATP8A1, ATRNL1, ATXN1, AUTS2, B2M, BCAS3, BEX3, C10orf90, CACNA2D1, CACNA2D3, CACNB2, CADM1, CADM2, CALM1, CALM3, CAMK2B, CBLN2, CCDC88A, CCK, CCSER1, CDC42BPA, CDH12, CDH20, CELF2, CHN1, CHRM3, CHST11, CKB, CLASP2, CLDN11, CLMN, CLU, CNDP1, CNP, CNTN1, CNTN5, CNTNAP2, CNTNAP5, CREB5, CRYAB, CSMD1, CSMD3, CTNNA2, CTNNA3, CTNND2, DAB1, DCC, DGKB, DHFR, DIP2B, DLC1, DLG1, DLG2, DLGAP1, DMD, DNAJC6, DNM3, DOCK10, DOCK3, DOCK4, DOCK5, DOCK8, DPP10, DPP6, DPYD, DSCAM, DST, DTNA, DYNLL1, EDIL3, ELMO1, ENC1, ENOX1, ERBB4, ERBIN, EXOC6B, FAIM2, FBXL7, FCHSD2, FGF12, FGF14, FHIT, FKBP5, FMNL2, FOXN3, FRMD4A, FRMD4B, FRMD5, FRMPD4, FRYL, FTH1, FTL, FUT8, GAB1, GALNTL6, GAPDH, GNAS, GPC5, GPHN, GPM6A, GPM6B, GRIA2, GRIA4, GRID2, GRIK1, GRIK2, GRIN1, GRM3, GRM5, GRM7, HDAC9, HIP1, HS3ST4, HS6ST3, HSP90AA1, HSP90AB1, IDS, IL1RAPL1, IQCJ-SCHIP1, ITPR2, KALRN, KAZN, KCND2, KCNH8, KCNIP4, KCNQ3, KCNQ5, KCTD16, KHDRBS2, KIAA1217, KIRREL3, KLHL32, LAMA2, LDLRAD4, LHFPL3, LIMCH1, LINGO1, LINGO2, LRFN5, LRMDA, LRP1B, LRRC4C, LRRC7, LRRTM4, LSAMP, LUC7L3, MACF1, MACROD2, MAGI2, MAML2, MAN2A1, MAP1B, MAP4K4, MAP7, MAPK10, MBNL1, MBP, MDGA2, MEF2A, MEF2C, MOBP, N4BP2L2, NALF1, NBEA, NCAM1, NCAM2, NCKAP5, NDRG4, NEFL, NEGR1, NFIA, NKAIN2, NLGN1, NPAS3, NRCAM, NRG1, NRG3, NRGN, NRXN1, NRXN3, NTM, NTRK2, OPCML, OTUD7A, OXR1, PCDH15, PCDH7, PCDH9, PDE1A, PDE1C, PDE4B, PDE4D, PDE8A, PDZD2, PEBP1, PEX5L, PHACTR1, PHLPP1, PIP4K2A, PITPNC1, PKM, PLCB1, PLCL1, PLP1, PLXDC2, PNISR, POLR2F, PPFIA2, PPP2R2B, PPP3CA, PRKCB, PRNP, PRUNE2, PSAP, PSD3, PTGDS, PTK2, PTMA, PTPRD, PTPRK, QDPR, QKI, R3HDM1, RALYL, RASGEF1B, RBFOX1, RELN, RGS7, RIMS2, RNF220, ROBO1, ROBO2, RORA, RTN1, RTN3, RTN4, RYR2, SAMD12, SAT1, SFMBT2, SGCZ, SGK1, SH3GL3, SHTN1, SIK3, SLAIN1, SLC1A2, SLC1A3, SLC24A2, SLC26A3, SLC44A1, SLC5A11, SLC8A1, SLC9A9, SLCO3A1, SMYD3, SNAP25, SNTG1, SPARCL1, SPOCK1, SPOCK3, SPP1, SSH2, ST18, ST6GAL1, STMN1, STMN2, STXBP5L, SYT1, TAFA2, TCF12, TCF4, TENM2, TF, THY1, TJP1, TMEFF2, TMEM144, TMEM165, TMSB10, TMSB4X, TMTC2, TNR, TRIM2, TSHZ2, TTLL7, TUBA1B, UBE2E2, UCHL1, UNC5C, UNC5D, VSNL1, WWOX, YWHAH, ZBTB20, ZEB2, ZNF385D, ZNF536, ZNF91, ZSWIM6
Column: Table_1.XLSX-Supplementary_Table_3-Unnamed_9; Table_1.XLSX-Supplementary_Table_3-Unnamed_21; Table_1.XLSX-Supplementary_Table_4-Unnamed_9; Table_1.XLSX-Supplementary_Table_4-Unnamed_21
Caption: APOE3/3 and APOE3/4 individuals (Table 1), which resulted in a dataset with 43,831 cells (**Supplementary Table 1**)  Click here for additional data file

Genes (221): ABCA2, ADARB2, ADGRB3, ADGRL3, ADGRV1, AGAP1, AKAP6, ALCAM, ANK2, ANK3, ANKRD44, ANLN, ANO4, APLP1, APOD, APOE, APP, ARAP2, ARHGAP21, ARHGAP24, ARHGAP25, ATP1A2, ATP1B1, AUTS2, B2M, BRAF, CACNA1C, CADM2, CCDC88A, CCL3, CCP110, CD74, CEMIP, CERCAM, CHI3L1, CLASP2, CLCN4, CLDN11, CLDN5, CLDND1, CLU, CNDP1, CNP, CNTN2, CNTN5, CNTNAP2, COLGALT2, CRYAB, CSMD1, CST3, CTNNA2, CTNNA3, CTNND2, DDX17, DIP2B, DLC1, DLG1, DLG2, DNAJB2, DNM3, DOCK10, DOCK4, DPP10, DPYD, DSCAM, DST, DTNA, DYSF, EDIL3, ELMO1, ENOX1, ERBB4, ERBIN, ERC2, FBXO32, FCHSD2, FGF14, FLT1, FMNL2, FOXP1, FRMD4A, FRMD5, FTH1, FTL, GAB1, GALNTL6, GFAP, GLUL, GPC5, GPC6, GPM6A, GPM6B, GPRC5B, GRID2, GRIK1, HES1, HIP1, HSP90AA1, HSPA1A, HSPA1B, IFIT3, IL1RAPL1, KCND2, KCNH8, KCNIP4, KCNMA1, KIF2A, LAMA2, LAMP2, LHFPL3, LINGO1, LRMDA, LRP1B, LRP2, LRRC4C, LRRTM4, LSAMP, MAGI2, MAML2, MAP3K2, MAP4K4, MAP4K5, MAP7, MBP, MEF2A, MEF2C, MOBP, MT-ATP6, MT-CO1, MT-CO2, MT-CO3, MT-CYB, MT-ND1, MT-ND2, MT-ND3, MT-ND4, MT2A, N4BP2L2, NAIP, NALF1, NAMPT, NCAM2, NCKAP5, NDRG2, NKAIN2, NLGN1, NOVA1, NPAS3, NRG3, NRXN1, NRXN3, NTM, NXPH1, OPCML, PCDH15, PCDH9, PDE4B, PDK4, PEX5L, PHLPP1, PIP4K2A, PLCL1, PLP1, PLXDC2, PPP2R2B, PRKACB, PRUNE2, PSAP, PTGDS, PTPRD, PTPRK, PWWP2A, QDPR, QKI, QTMAN, RALYL, RAPGEF5, RBFOX1, RBMS3, RGCC, RNF220, ROBO2, RORA, RPS19, RTN4, S100A6, SAT1, SELENOP, SELENOW, SERPINE1, SFMBT2, SGK1, SH3D19, SHTN1, SIK3, SLC1A2, SLC1A3, SLC24A2, SLCO1A2, SNTG1, SPOCK1, SPOCK3, SPP1, SRGN, ST18, SYT1, TCF12, TMEFF2, TMEM123, TMEM144, TMEM165, TMSB10, TMSB4X, TMTC2, TRPM3, TTLL7, VIM, WWOX, ZBTB20, ZDHHC20, ZFPM2
Column: Table_1.XLSX-Supplementary_Table_5-Unnamed_9; Table_1.XLSX-Supplementary_Table_5-Unnamed_21
Caption: APOE3/3 and APOE3/4 individuals (Table 1), which resulted in a dataset with 43,831 cells (**Supplementary Table 1**)  Click here for additional data file

Paper: PMC9093608
